Paper: PMC8394649
Gene lists read by software from the paper's tables and supplementary files (Rummagene). Names were converted to human gene symbols, whatever the organism studied; row order is not kept.

Column: 12915_2021_1077_MOESM2_ESM.xlsx-Homology_Searching_II-Unnamed_2
Caption: the transcriptomes of free-living Carpediemonas membranifera and Carpediemonas-like organisms (CLOs) by comparative genomics (Fig. **1**)  Additional file 2: Additional Material 2- Supplementary Table S1. Identified ESCRT components in Fornicata genomes and transcriptomes identified and validated using HMMER, tBLASTn, BLASTP, HHPRED, and CDD domain searches
Genes (10): IST1 VTA1 VPS4A VPS28 VPS25 SNF8 VPS36 CHMP7 TSG101 CHMP2A
